Paper: PMC3060272
Gene lists read by software from the paper's tables and supplementary files (Rummagene). Names were converted to human gene symbols, whatever the organism studied; row order is not kept.

Column: v1.xml-Table_1-Cofactors
Genes (7): CARM1, EP300, GPS2, MED1, PRMT1, SIRT1, TRRAP
